Paper: PMC4960555
Source: Rummagene, which extracts columns of genes from supplementary tables. Genes are given as human symbols even where the study used another organism, and not in the table's order.

Column: srep28836-s4.xls-Supplementary_Table_3-Unnamed_5; srep28836-s8.xls-Supplementary_Table_7-Unnamed_4
Caption: Supplementary Dataset 3
Genes (50): CAPZA3, AEBP2, RERGL, DNAI7, IRAG2, SOX5, EPS8, SLC6A12, DERA, PDE3A, SPX, SLCO1C1, CMAS, SLCO1A2, STRAP, ST8SIA1, ERC1, ABCC9, C2CD5, WNT5B, ADA2, KCNJ8, MGST1, CALD1, LMO3, LDHB, PTPRO, MICAL3, PLEKHA5, LRTM2, CACNA1C, PYROXD1, BCAT1, RERG, RAD52, ETFRF1, RECQL, WNK1, GYS2, IQSEC3, DCP1B, PLCZ1, BPGM, BCL2L13, IAPP, KRAS, ADIPOR2, CECR2, PIK3C2G, CACNA2D4

Column: srep28836-s4.xls-Supplementary_Table_3-Unnamed_23
Caption: Supplementary Dataset 3
Genes (29): SLC6A12, EPS8, DCP1B, DNAI7, BCL2L13, LRTM2, LMO3, IQSEC3, ERC1, BCAT1, AEBP2, RERGL, ETFRF1, PIK3C2G, CACNA1C, RERG, GYS2, CMAS, SLCO1A2, KCNJ8, MICAL3, PLEKHA5, C2CD5, CACNA2D4, SPX, IRAG2, PDE3A, ABCC9, WNK1

Column: srep28836-s5.xls-Supplementary_Table_4-Unnamed_5; srep28836-s9.xls-Supplementary_Table_8-Unnamed_4
Caption: Supplementary Dataset 4
Genes (57): SLC6A12, LRTM2, LMO3, ITPR2, ADIPOR2, CACNA2D4, B4GALNT3, SOX5, SLC6A13, PTPRO, SPX, PYROXD1, RECQL, KCNJ8, DCP1B, WASHC1, WNK1, DERA, CYB5R3, PIK3C2G, WNT5B, GYS2, STRAP, BICD1, IAPP, EPS8, BPGM, IRAG2, MICAL3, PDE3A, MGST1, SLCO1A2, CMAS, CECR2, LDHB, BCL2L13, BCAT1, ADA2, SLCO1C1, C2CD5, CAPZA3, DENND5B, RERGL, RAD52, CACNA1C, RASSF8, ABCC9, PLEKHA5, IQSEC3, PLCZ1, ERC1, SLC15A5, RERG, TMTC1, AEBP2, CALD1, ST8SIA1

Column: srep28836-s5.xls-Supplementary_Table_4-Unnamed_23
Caption: Supplementary Dataset 4
Genes (36): CYB5R3, BICD1, IRAG2, ITPR2, SLC6A13, RASSF8, CACNA1C, GYS2, KCNJ8, RERGL, DCP1B, DENND5B, BCAT1, B4GALNT3, PLEKHA5, AEBP2, MICAL3, SLC15A5, IQSEC3, PDE3A, PIK3C2G, SLCO1A2, TMTC1, ABCC9, BCL2L13, LRTM2, CMAS, RERG, C2CD5, SPX, ERC1, LMO3, EPS8, SLC6A12, WNK1, CACNA2D4
